Paper: PMC11844255
Source: Rummagene, which extracts columns of genes from supplementary tables. Genes are given as human symbols even where the study used another organism, and not in the table's order.

Column: NIHMS2052752-supplement-2.xlsx-Sheet1-Supplementary_Table_S1_LG_surface_proteins_identified_via_mass_spectrometry_related_to_Figure_1F
Genes (111): CTSB TPR KHSRP RACK1 PRKDC KRIT1 NENF COPA TPM3 SERPINA1 SERPINB1 M6PR AP2B1 LRPPRC VIM CUL4A CPVL CCT2 CFL1 VAPB COPG1 C4BPA MSN MACF1 LAP3 UBE2A TBC1D15 SET LSP1 AHNAK ACTB HDLBP SPTB ANXA6 COPE TTLL12 DPP7 FMN1 CTSD PRDX1 ANXA2 FLII CUL1 TPP2 CCDC144A COPS8 SERPINH1 TUBA1A SPTA1 TLN1 GCN1 UFL1 SYCP1 ESYT1 KIF5B COPZ1 ANXA5 PRF1 NCLN TF LCP1 GLG1 HEXA CORO1A UBA2 CCZ1 ACP1 A2M FLNA RAP1B CAND1 PRDX2 TMED10 GGCT DYNC1H1 GSN KPNB1 FASN OPA1 MGME1 BCL2L13 GDI1 MYH10 CDC42 MYL2 RAN CANX NUP93 HUWE1 NUMA1 TUBB RAB1A UBE2N CALR COPB1 MTHFD1 HYOU1 CNDP2 BAX CAPZB EMD AP1G1 SKIC8 GCC2 TAGLN2 FSCN1 SAMM50 ACTR2 VPS35 GOLGA2 DNM2
